Paper: PMC10104878 (part 20 of 99)
Source: Rummagene, which extracts columns of genes from supplementary tables. Genes are given as human symbols even where the study used another organism, and not in the table's order.

Column: 41419_2023_5788_MOESM3_ESM.txt--Unnamed_77
Caption: on five independent GBM expression datasets for all the human TFs [33] (Supplementary Table **S2**)  Supplementary Table S2
Genes (994): ZMPSTE24 AFAP1L2 ZNF197 SAXO4 CHIC2 MAFA SLC35A1 STAU2 TESK2 CRHR2 RPL6 OGG1 SKIC3 PDPR AP2B1 MRPL41 B3GALT1 TSTD2 LHX9 TIGD1 CNTNAP2 VMP1 FBXO21 ABCG5 UBAC1 ZNF146 POLD3 SMCHD1 MCL1 TOP6BL OTP TPX2 C1orf105 ZNF417 CSMD3 ZNF624 CHRNA4 ZNF574 HMX1 FOXA2 POLI COPB2 SOHLH2 PGLYRP4 FUT5 NFYB SHOC2 RPL4 TNIP3 MSL3 GZMM PSD2 MICU3 ADNP MTNAP1 MOCS1 IGDCC4 ZNF708 PLXNB2 HNRNPH3 TRIM54 USP1 USP42 NDUFAF8 CXCR3 SAYSD1 YWHAQ NOS1AP IFNAR2 INPP5D TNFRSF19 SLC28A3 LSM2 TMEM144 GABRR1 FCGRT SOX5 EDIL3 WIPI1 TRMT2B KIF2C CPA4 ESCO1 TRIM3 NF2 MKRN1 PAX5 CACNG2 DAZAP1 FGFR2 WDR53 RECQL TBX3 RUNX2 PIPOX PJA2 FAM117B GABPA GUCA2A ATL3 FGF2 MAGEA8 EGFR SH2D3A RRS1 MAP4K3 TP53BP1 HIC2 ICE1 RSPH4A LRRC51 AMN IGSF9 ASCC1 DCAF7 ERCC2 HSH2D NPAS3 SSTR1 SPMIP5 POMT1 MYBPH RBAK IL5RA SMC5 CARF CARD14 RAP2A CCNT2 SSTR4 CYP27C1 ALOXE3 RBBP6 NAA50 RNF39 RHBG ARPC4 CEPT1 CEBPD MAN1A2 ZNF607 C3orf70 LTBP3 RNF138 LAT2 DIAPH1 PIGC NFIA ZNF573 SERTAD3 BCLAF1 SMAD6 ZNF546 ZNF208 GPT FGF6 MUC1 DKK4 CYP2C18 ARAP3 GNPDA2 EXPH5 H1-10 ZNF26 RBMXL2 CAD AIF1 DNA2 BRWD3 GJA9 YEATS4 FBXW7 HNRNPU LTB4R2 FASTKD5 PRPF38B ZNF606 GLUL PQBP1 TTC28 NLRC3 KRT6C GK2 HRAS BTC ZNF419 OSGIN2 RFX1 TIMM8A PRKD2 EGR2 ZNF302 HNRNPK FBLN2 PRICKLE2 ARAP2 AR RANBP17 RAF1 TLDC2 SENP6 COL4A2 YBX3 TCIRG1 KCNJ5 KRT32 ARHGAP6 TRIM6-TRIM34 IFITM5 ZNF585A MINDY3 EFR3B CHRNG QKI EIF2AK3 EFNA2 EGR1 CEACAM6 EPS15 RABGAP1L ERMP1 EIF3H MXRA5 OR5P2 LHX5 TMUB1 ZNF480 LGI3 TNFAIP3 LRRC61 TOB1 ZNF442 LARP4B RBBP4 CCNP PLOD2 HAUS3 DLL3 PIGG PRSS21 LRP4 BLK SPICE1 NMRK2 ERBIN PAX1 KLRG1 MSANTD2 IRX4 KAT6B MCM2 SLC39A12 JUND UBR3 COL5A1 TARBP2 MARCO SRCAP ADM2 CDH11 STAT5B NAGA ATRX KRT1 MYH6 TIGD6 B4GALNT3 ADAMTS13 CACNA1E ZNF20 BTBD7 APPBP2 ALDH2 BARHL1 SIAH1 SPECC1L ROMO1 GZF1 TFAM NAE1 GPR107 SRRT DES CTH CIPC KIAA0319L ZSCAN32 SMAD5 TIPARP ZMYM1 PALB2 MTSS2 APBB3 RIOK3 ZNF623 DOCK7 CDH9 TP53TG5 E2F6 PPT1 CDK2AP1 DELE1 PPARGC1B CALML5 PPP4R4 CD6 CIT CSNK2A1 RFC5 TUSC3 ETNK1 TMEM123 MED8 NDOR1 SUN1 MACF1 TRIM29 CYP4F2 CALCB HNRNPUL1 SAA1 VEZF1 ENTPD2 SIN3B BRF1 FCRL1 SS18 RNF11 CCR4 PNN POLR1B TMEM161B AFF2 PCIF1 CLCF1 USP49 SPATA25 ZNF99 CAND1 MISP CLDN3 CETP ADGRB3 SPIB TAF1 GDE1 CD180 DSCC1 AMBP CCDC198 KLF15 RAB27A SSUH2 MUC2 SLC6A2 HAUS5 WDR37 HMGA1 CSNK2A2 OR2M5 HPS1 CACNA1H NFKBIB TIMP1 TRPV6 PCGF3 TLR9 ADAMTS6 BTF3L4 SDHAF4 NFATC3 C6orf58 AGO1 ANKRD13A GSTA4 TMED4 PLEKHH3 SLC35E1 ARIH2 RBPMS MTCL3 DDA1 FFAR1 BFSP2 CCDC150 HSPG2 SOX18 CAPRIN1 ZNF285 XPR1 RPF2 METTL3 MSH6 ZNF627 SOX12 UBE2J1 TOPORS LSM14A KAT5 SACK1H SYCP2 SGF29 PRDM5 ZBTB35 HNRNPM ASGR2 IFT46 PCK2 RNF207 HUWE1 ZNF92 KLK10 TSPO2 NMUR1 LONP1 CLDN19 ASCL3 NEK6 TRIM36 BACE2 ARPC5 TUBGCP3 TNPO2 RPGRIP1 CLDN4 LDB1 RAB11FIP2 SPTBN1 CHRD TGIF1 GLYAT CER1 PANK4 CPSF6 GRINA MMRN1 PHKG1 REST NRAP SCAF1 GFI1 ABLIM1 CRB3 CBX6 UTF1 CRYBG2 FOXC2 LIG1 RAB3C ZBTB33 HMGB1 EPHB6 LRRC20 HIRA DLX3 SCRT1 KEAP1 KIF21B SLC27A5 HAVCR1 H2AZ1 ZNF626 SOWAHA ATP12A CHD4 CNOT9 HIRIP3 MLLT10 ZKSCAN8 SP4 CBLN1 KDM4B NUDT4 GPHA2 POU2F2 MRPL9 PNPLA2 RPRD2 ZNF121 CEP295 CST4 KDM1A ERI3 PSPC1 BOP1 SCAND3 GML ZNF662 CRISP3 COG3 PHETA1 SLC5A11 RBM6 THAP2 SPINK4 CALR3 SMAD1 CASR KBTBD2 POLDIP3 ZNF681 TVP23B HNRNPR JPT1 NKX2-1 BCL6 SIPA1L1 KLK2 GPR161 PCNX4 ZNF140 SEMA6A FBXO44 GRIP1 HOMER3 BZW1 ADH5 EPS8L1 SSX3 DPF1 KRT20 HAUS2 APLN NCKAP5 LAMTOR2 CBX1 RGS14 CDC14B ZNF141 NCOA2 SRSF1 EDC4 FOXN1 PNMT SEC24D ZBTB39 CHD1 PCCB POLR1F RBBP8 TBL1XR1 SCAMP3 HKDC1 NFYA SOS1 LITAF TIMM44 INF2 DNAI1 OTUD7A RBM10 ABCB6 SNX15 TMEM131 LIPT1 RBM15 CTPS2 COL1A2 ILF3 NUP153 GBE1 KHSRP KISS1R STH GTSF1L NECTIN1 GPR25 KLRC4 DRG2 ZNF253 DUSP9 TMPRSS6 CTSB CHRM4 PWWP2A C20orf204 PEX5L PPP1R16B ZNF19 DDX42 WNT10B DLG4 GSK3B ACTL8 ADGRG3 TAX1BP3 ARSA KDM5B KDM2A CYP27B1 NMT2 STX19 RXRB HNRNPH2 HOXC8 C11orf42 CMYA5 NR2E3 CABP2 GGTLC2 PCBD2 MYH10 EPHB2 SLX4IP ZNF711 DCTD LOXL2 RASGEF1B MKNK2 ERBB4 SH3D19 TRIP6 ATF6B IKBKE POLR2I ENHO EZH1 IFI44 ZNF112 ATP4A MAN1A1 BRPF3 ARMCX1 NCAPD2 FOXO3 KIF14 CHTOP ZNF512B MBD5 GOLGA1 MMUT KCTD11 DBR1 DOCK10 CBX5 ZNF594 SLC16A14 ITGB3 CHRM5 PYGO1 HGFAC TRIM33 NDUFS8 ZZEF1 CELF3 GUSB GP2 GIT2 MDH1 FAM162B RNMT UBE4B SNRNP200 CEP95 PSMB1 GPATCH2 PAX9 CRISP1 HSD11B1L ZNF180 MAML2 FXYD2 SPC24 MPIG6B AGTR2 ARF5 GRM4 GLIPR1 TBC1D1 MVD ACOXL ZDHHC12 SPEN BACH2 RTL3 LPGAT1 BORCS6 C19orf18 SUGT1 CCL1 CNOT4 POLR2H LSM11 HS3ST5 ID3 UPF3B TEX261 HCLS1 KLHL23 CST5 PSKH2 PRDM12 SLC25A24 IGHMBP2 ACP4 BRD8 FCN2 ADCY1 KCNA5 A1CF IKZF2 SEMA6C B3GAT3 LRIF1 ZMYND11 MCAT TCEAL4 SERTAD1 SYNJ2BP PROS1 KLK13 TAB1 NCAPG ZNF471 ZNRF4 KMT2A PLK2 RIOK2 CDCA5 CNPPD1 TM4SF18 APOC3 MEX3A SPI1 JMJD1C STEAP2 CYP3A5 TM6SF1 EPRS1 CHRM2 SF3B3 SRGAP3 FASN BUB1B ZNF226 NPRL3 YLPM1 PAXBP1 VN1R1 CIB4 RIPPLY2 POLB ZNF202 CROCC ORMDL2 ZFP1 CAP2 ZNF586 MEGF11 TEX15 PCLO RLIM EVX1 RMND5B ASNSD1 RGS12 PARG ZNF776 CLDN12 CCDC66 SLC6A14 GCN1 ZNF564 HFE TCF3 MGAT4B WDFY1 RNF139 PANX2 CEACAM3 TARDBP PSMB8 ELAVL4 ITPRID2 PDX1 RAP1GAP IFNB1 NLGN1 TSR1 C8A NME9 TOB2 SMG1 DGCR8 FKBP10 CAVIN1 NFYC P2RX2 CKMT2 VPREB1 ASRGL1 YBX1 BARX1 VAMP5 TRMT9B RUNDC3A SEMA5A WDR17 RFPL2 AGAP4 TIGD7 OR1A2 CXCR5 LNPK FBXO42 MON1B CCNG2 SAXO1 DDAH2 SERBP1 NLE1 NRSN1 CDH7 ZNF746 MYH3 AMMECR1L SH2B1 APOA4 RDH8 MORC2 ZNF548 KMT5B KLF12 SETD6 ZNF595 PPP2R5E MT1H EPC1 PPM1E NR3C1 SOBP PPP2R5D SERPIND1 ESCO2 METTL8 NEUROD6 FGFRL1 ABI1 LRRC4 VDR NR0B1 LAD1 TMX3 OMD ARHGAP5 CEP192 GIMAP8 KLRK1 CYP2F1 RELN ZNF789 ZNF443 TRIM17 CEP250 LCA5 CRKL PGLS GJD3 AHCTF1 PPP5C FITM2 CCDC50 MED17 SORT1 STK11 ZNF462 MUC3B SH3BP4 SS18L1 SEMA6B CST8 THG1L AFF4 LTAP1 P3H1 H2AP CDSN PPIF SHISA4 ARID5A C4BPB CLGN TRPV2 FAF1 CASP6 NFE2 CPT2 SYK KYNU PCDH9 TSC22D3 RSBN1 S100A11 CREB3L4 CCDC69 DOLPP1 DPF2 PRDX5 TBX21 CACNG1 EPHX3 SLAIN1 PBX1 CACNA1S SPTBN2 TRIM35 LMX1A TNFRSF13B FOXJ3 ZNF628 RUSF1 ZBTB5 ADAM11 PMP22 CHGB PHOX2A ANG TMEM86B XYLB C9orf85 GPR156 KDM5C LGR5 MEOX1 THRB IQGAP2 LASP1 VCAM1 E2F1 ARRDC1 CSH2 NTAN1 GGT7 AKIRIN1 POLG2 NKX2-8 NCALD SLC17A5 ARMCX2 ILK DMC1 DMWD ZNF43 ARL2BP SFI1 ZNF256 EGF TMEM225 LTA4H ZSCAN26 ETF1 CACFD1 ITLN2 PPM1H PLA2G2D TRIB1 ANTXR1 SERPINA10 PAXX CCL5 PCYOX1 EXOSC2 TEF DNTT RND1 GATA1 SCAI ZSCAN5A LRRC8A NCS1 DGCR2 MED23 ANGEL2 CCDC171 FOXJ2 SAMD4A THPO POMK TRAPPC14 HGSNAT TK2 POU6F1 SYT7 ZBTB8A THUMPD1 ATF5 EPN3 BCL7A CDO1 ZNF507 C2CD2 PRMT8 CCDC93 FASTKD3

Column: 41419_2023_5788_MOESM3_ESM.txt--Unnamed_78
Caption: on five independent GBM expression datasets for all the human TFs [33] (Supplementary Table **S2**)  Supplementary Table S2
Genes (943): DHX16 RUFY3 KLK14 TROAP OBI1 NR1I3 CSDE1 IFT38 INHBA PRG2 ADNP NOM1 POMT1 DHX15 CRTC1 ZXDB HRH2 CCDC9 LGALS13 HIPK3 ADRA2B PCGF1 ZNF765 ZFPM1 RBM10 TMX2 FBXO11 RAB3IL1 RHOT2 ACVRL1 SLC25A42 FUT3 ETV7 NCR2 TSLIG3C ANGPTL3 HEMGN PHOSPHO2 FLRT3 CD177 TNNI3 YTHDC2 ZSWIM7 MTM1 PIWIL4 ZNF610 YY1AP1 RBM15 SLC30A7 SLC26A8 RPN2 PLA2G2E NPFFR1 ZFP69B CD55 FGFR1 RALGAPA1 COIL GAD1 ZNF528 RANBP6 UBP1 NPAT DOP1B EVI2B MTNAP1 TEX2 CTF1 ADAM7 PRR15L CDC27 ARAP2 TJP3 TNFRSF12A CHD8 RRN3 GPM6A CD244 SLC6A6 GPATCH8 ZRANB3 LMAN1 RABL6 DMPK TRIM48 PLPP1 PALD1 UPP1 KCTD20 ZNF37A RUNDC3A ORC2 WDR19 DNHD1 BCLAF1 DNAL1 VPS18 ZNF706 TMEM161B CDIN1 SETD5 HDAC1 EDA ARMH4 UBA1 ZNF43 ATP2B2 MED15 SRFBP1 LRP4 FTO GSG1 LSM14B PGBD2 CSNK1G2 AMN CPQ PIEZO2 AFF4 ARHGAP25 TUBGCP6 DHRS2 LARS2 OR2S2 CAPN7 ZNF165 MZT2B CNGA4 EPPIN SOX18 TRAF1 CPSF6 GM2A CDX4 REG1A MORN1 PATZ1 ZNF562 ZBED4 ZSCAN22 OGA DVL3 MYNN CENPA CEP192 GPAA1 RANBP3L PAPOLA GZMM HTRA2 ITPKC KCNJ10 SPRR1B INTS6L COL8A2 PLIN5 CCN2 UBQLN2 E2F2 ZUP1 PSD SEZ6L ZNF665 DAZAP1 LHB ZNF14 ATP6AP1 TDRD3 DMXL1 TRIM31 HNF4A EFS TMTC2 FGF18 NOP56 CASZ1 CRTAP CEBPE SLC7A13 REN PBOV1 PTH2 AFF2 ZBED5 CBR4 C16orf46 ZNF20 GLIPR1 NKX3-1 POMT2 CRYAA TMPRSS5 CST8 GLP1R HNRNPK SRRM1 LRIG3 RIT1 LSM7 NDST1 DBNL ALOXE3 SLC7A9 NFE2L1 GUCA1B FSCN3 BARX2 FZD3 IL2RG NCOA2 KCTD1 LPAR6 ZNF273 GUCY2C PLK2 KLK13 IL25 CHM SS18L2 ZSCAN4 CBLN1 RNF187 KMT5C CNGA3 IPCEF1 NR1H3 CDKN1B PDE3B VAV2 ZNF207 LAMC2 PLAAT2 SKI RPS6KC1 IL12RB1 GBF1 TUBD1 SGSM1 DTL SH3KBP1 CCDC102B NFRKB C6orf136 PRSS23 CRCP TRAF4 GJA4 LPGAT1 TSPAN10 AMN1 COL4A3 PPFIA3 NSMF ZCCHC3 AP3D1 POFUT1 ALDH1B1 IDH2 TMEM74B MUC2 DNAJC12 UTS2R GPR45 ZNF354A GUSB XPO7 STOX2 ZBTB35 JUND CLCF1 SHC2 BMP8A PON2 MISP ACADS OLFM1 TSEN15 ANXA2 EPO RHAG NCOA3 OSBPL7 NMUR1 CPN1 ESCO1 NRL STXBP1 RAP2B TCF3 LOX SH3GL2 TAB1 ZNF573 ASH1L FSTL1 TMEM59 DCAF7 CNFN RPS16 DUX1 ZNF333 ANP32B PRODH CLU TTC1 SH2B3 ZFP37 SPATA13 TAOK2 SLC5A5 DNPH1 SLC22A7 PDZD7 ZNF823 ZNF260 KIF13B CHERP FAM162A PEX13 STOM GLYR1 DYNLT5 SIRPB1 ARMC8 ZNF714 NFE2L2 TRIM38 TAS2R14 GAPDHS SYT8 BEND3 NR4A3 ZNF629 KLF16 WDHD1 RAI14 ADAR ESRP2 RTEL1 GPLD1 U2AF1L4 WASF3 CEP76 EPHA1 CRMP1 GPR65 LMF1 B3GNT3 AP1M2 FCER2 CYLC1 ZNF490 TUT1 ACTR3 FBXO7 DISP3 DGKI SPTBN4 CLDN6 PDE9A NMRK2 OR4D2 OGT MAST1 CHORDC1 CACUL1 STX4 ASAP1 NR2C2 AMH CPLANE2 KRTAP5-9 ARHGEF16 LRRTM2 ABCF3 RMI1 USP42 AQP2 KLHL7 RPS6KA6 ANGPT4 ZNF551 CSNK1A1 ZKSCAN1 CDKN2B PURG COPS4 CARD10 ARHGEF10L NCAPD3 PRCC TMEM44 ERCC6 MGAM ACSL6 PLIN2 MKLN1 PIAS2 RSPH1 GABARAPL1 CTCF BCKDK MYD88 ADAT3 IQCF5 MTR LBR TRIM28 IGDCC4 CHRNA3 DSG1 CCDC97 WDR47 NDST2 COX6A2 DMD EPOR DEFA4 TNXB SMAD1 CD70 ILDR1 GABARAPL2 KCTD5 PYM1 ZC4H2 CLIC1 MYH3 WDR49 ZSCAN26 MTMR1 ZNF200 ANKRD24 PODXL2 FIGN ZFP30 SCUBE2 CCNT1 FOXP3 POGZ ESPNL MPDZ EDC3 PHLPP1 MAP2K2 CDKN2D ZNF572 GALNT8 VDR IQGAP2 CD19 MYO10 TRIAP1 CNTFR SENP7 KBTBD12 GALNS LEFTY1 ZNF280B CYP2A7 DDB2 MEX3C CSTF1 MLLT11 TRIM37 USP47 COX6B2 KHSRP PARD3B XRCC1 ZFHX2 SEMA4D CCDC137 KBTBD11 CD38 KANSL1 SREBF2 TRPM2 P2RX2 ZNF133 ATAD5 SLC13A2 IGF1R MORC4 TENT4A EIF3A USPL1 ZCCHC24 ZNF644 TNFRSF13C PHTF2 ADGRA3 POLR2I HNRNPM ASB10 PLEKHM2 ASPRV1 IRF4 GJB3 KRT4 TNS1 SGF29 TEDDM1 PLA2G2D PRR3 ZNF500 RAB11B TNFRSF13B RIPPLY2 ZNF146 RING1 MXD3 POLG CDH6 TTN EXPH5 CHRNA4 IGFBP1 CHMP1B HNRNPH3 TRRAP WFDC11 GINM1 TRIM15 EXOC2 CDYL ATP10D APLP2 H2AP ASPSCR1 PTPRF MLEC FIGLA PRSS22 PROX1 IDH3A SRP72 ALDH3A1 ZBTB18 LTC4S EMP3 ADAM20 STAG1 EVPL ZNF229 AMELX PGGHG TFAP4 FBXO3 SSX1 HES6 TMED9 BICRAL EEF2K TMEM102 TEC MRS2 ING2 F10 TSKS JADE2 POP5 TLR2 TASP1 DZIP1 CASP6 DIPK2B ING5 PIK3C2B JCAD ZEB2 SCARB1 ELL FAIM2 TRIB1 STK10 ACRV1 RAB6A PCGF2 UBA3 CASP8AP2 U2SURP DNLZ RESF1 MAMLD1 TFB1M DIDO1 MTCH2 OTUD7B PROM2 CHML CNNM4 CASR RPL24 CDC40 MICU3 CDCA8 HNRNPUL1 C10orf95 DKKL1 COL17A1 IRF7 REV3L PITPNC1 CLIP3 RPE ZNF627 MAGEB4 MED11 DLX4 GAB1 IL10RA LCP1 PIK3R3 SERPINB1 GRB7 COL5A2 RAB37 TOP1 STOX1 GNAT2 NOS3 CELF1 FBXL8 ZNF415 TUBB6 IRX2 PRSS1 UBXN10 ZNF202 ZNF615 ATP1B4 TSPAN33 PGM2 SYNRG SLC52A1 WARS2 ADGB YAP1 MECR ZSCAN16 FOXN1 SUPT3H ANXA1 TMEM190 VSNL1 PGR ZNF124 C18orf54 CRP ZNF614 NFXL1 RNF139 CNTRL AFDN FGF3 ZNF287 FBXL6 SARDH ZNF227 CEACAM7 MYB FOXC1 ECD USP1 LRRFIP2 TCL1A COL3A1 SP3 NCAPH MPIG6B DRD1 NES MYC ADSL JUNB AIRE PHOX2A FAM222B DNAJC8 PIH1D1 HMGB4 SHPK GRWD1 ACIN1 IL17RD LRRC27 CDV3 CDKL1 FUBP3 CPEB3 KLK5 RNF207 ITGB2 CLSTN3 KIDINS220 PLK4 PPP1R14D KCNK7 ZNF445 P2RX4 TDG GNA12 CSNK2A1 ZNF93 SFRP5 FUCA2 ANXA5 AMER2 FIP1L1 TMEM260 KRT6C POLR1E IFI16 P2RX6 PRAMEF12 IK EDRF1 PHF14 TMEFF1 KLHL11 ARHGEF11 VAMP5 KRT86 PRDX4 ADNP2 KDELR1 PPP4R3A MSMB ERCC6L2 NAA60 H1-6 LHPP MPND MUC12 POLR3B PCIF1 ZBTB16 PRLR UBR5 DYNC1LI2 MED13L NSUN5 HOXB8 MAU2 ZNF264 SYNE2 PKMYT1 RIC3 SLC17A4 SIPA1 HECW2 PGLYRP2 RAB42 ZNF567 GNRHR ZNFX1 PPP1R12C RPL3 DAP3 CIMIP4 APOA4 CRX HACD4 SCNN1A PMEL TRIM52 DKK4 BORCS6 RTN3 KLK2 RUSF1 ALPI SHOX2 JPH3 FKBP8 NFKB2 DDX20 ZNF180 COL5A1 SH3BP1 PRMT3 DRD2 KRT79 RTCB SUOX FBXO42 G6PD ZNF45 SAMD4A BRF1 IQCE FAM234B LRPPRC NTRK3 KAT6B VPS13A CUL2 SETBP1 TRMT10C HOXA2 PRKAG2 DHX33 RAPGEF4 NRBP1 SPATA12 C2CD4B FLNB TMEM68 BTNL3 CCKAR CALML5 SCRN3 MAP1A ZNF527 ZBED8L NKRF CARD14 ZNF664 TNPO3 PPDPF MMP16 WSCD1 C1QB FAM3D ZNF780A TSPAN1 PAX9 ST8SIA3 CFAP410 CPEB4 OLAH ZNF585A HSD11B1L MKI67 GID8 PRIMPOL RFX2 UCK2 TAF5L ELAVL1 HAL DHX40 CCBE1 CALCR RAB5A ATP8B1 EIF4E GABARAP CCDC70 ZNF599 MAPKAPK3 H1-0 FOXJ3 MSL1 SOX5 PHF20L1 SEPSECS SOX8 HNRNPA3 DEF6 GARIN4 RAVER1 BSG RPLP0 ITGB3BP DMBX1 CEP95 HS3ST1 BPTF BDP1 FZR1 KRIT1 POLR2F ZBTB33 VAPB CREB1 NSD2 ATP2A3 PRR14 ALDH6A1 RAB18 MAP2K7 NFAT5 PSMB7 MRPL43 GATA1 PFDN6 ANKFY1 RHEB C22orf15 PRKD1 PPP1R35 FNBP1L MBTD1 GPR87 RPS2 MYH14 PHIP DOCK6 DUOXA1 ATP4B THOC2 CREB5 NUP35 MCRS1 USH1C CELF3 C12orf60 MED21 ATP8A2 FGL2 MAGI1 GPR173 FAM216B KLHL23 ANKLE2 ZNF577 TMEM263 HIF1A MARK2 NOL11 CFI CERT1 MAZ ROGDI CLDN17 HNRNPDL CCN1 RBM27 SSX2IP MAST4 SPATA7 POU3F4 SNRNP200 CHRNA9 CSNK1A1L UBFD1 HSD17B14 ZCCHC4 CNPPD1 PCNA IL22

Column: 41419_2023_5788_MOESM3_ESM.txt--Unnamed_79
Caption: on five independent GBM expression datasets for all the human TFs [33] (Supplementary Table **S2**)  Supplementary Table S2
Genes (978): USP33 CACNA1B GSDMB SPICE1 OR4C6 IBTK COL6A3 C6orf47 GOLGA2 POLH RAB6A ZNF132 DIP2C FXYD2 TBP DIMT1 DCP2 MBNL3 DBT DST ZFP1 SHANK1 ATP4A VPS4A CCNT2 USPL1 ACAP1 ZNF875 LIPT1 CDH12 ITGB8 ZNF547 IFI44 SUPT20H C1orf74 FAM76B B4GALNT1 FOLR3 TNFRSF13B ZMYM4 LRATD2 PRDM5 CIDEB SMCR8 VSX1 CTTNBP2 RALA KHDRBS1 AK9 HPS4 S100A1 CX3CR1 CD3E YJEFN3 FST SPAG8 ZNF611 POU1F1 OAZ2 PDIA5 FLOT2 SMC3 ZNF112 F2 KRT15 PPP1CC GNMT PPP2R5E C16orf78 YPEL4 NVL NSMAF C16orf86 PLIN4 JAKMIP2 GPA33 RNF113B DUS2 ONECUT2 KIAA0930 GPBAR1 MC2R ROBO2 ERLIN1 GBE1 FARP1 ADGRA1 LPGAT1 GCC1 ARHGAP30 FOXB1 SEC61G GAP43 ZNF91 MTF2 CCDC85B HMGN4 SMAD4 HMBOX1 FBXL7 GPC5 ARMH4 NPNT BTN3A1 ZNF468 EIF4G2 ZNF44 HELZ MVD AVP PIPOX PURA GPBP1 IVL AKAP13 UBE2D2 CABP2 ABHD18 ZDHHC22 ZNF175 CCDC62 ZNF618 OFD1 RNF24 SEMA6A ZBTB5 REEP1 PRSS8 BEST1 SHCBP1L ALDH3B2 FSCN3 CTCF BICRAL LCN12 DUT RIMKLA ZNF433 PRPSAP2 FBXL14 GPX5 KLHL9 TMCC1 ADCY1 SOX5 CEP44 B3GNT4 CEACAM7 CCDC85A TSPAN5 GINS1 ACAT1 GSX1 TAF1C ZNF562 C15orf61 TONSL CHMP1B INTS4 NECTIN1 GMEB1 MAT2A NCOA6 CDK8 PSG9 CDH13 CCDC43 STYK1 BCL7C NPBWR1 MYO1C BCL3 ZNF253 SLC22A6 TOLLIP TCEAL4 ELFN2 H1-1 HNRNPDL ARHGDIG MAP3K4 STPG4 TRPM6 ALKBH5 METTL13 EBF4 CRAMP1 HIBCH NRDE2 VPS45 GRAMD1A ADH7 S100A3 PNN CNGA3 ALKBH1 FGFR3 LMO1 UGT2B15 KLHL7 DCBLD1 MED8 SOX3 ZNF225 PRELID3B MRGPRE CMC2 ZNF528 BTAF1 ATP5PB SLC37A3 FGF2 ANKRD7 ANXA1 DKKL1 PTPRZ1 GPATCH11 PRG2 STC2 PRRC2A COL26A1 TCOF1 CDK2AP1 MYT1L PCF11 COL6A2 TNXB TGIF1 RPL4 PTPRN GTSF1L SEMA4B COL5A2 NPB TBC1D13 TSR1 GRINA MAPKBP1 IRF5 PHETA1 OMD HLF ATP9A MIMS1 DHX9 EZH2 TSPO2 ANGPTL7 MUC3B RNF7 SMARCC2 PPM1K ARHGEF18 DGKQ CALHM3 PDK2 VDR ANXA2 SDR42E1 NDUFS7 LEPROT BCL11A PNMA2 OVOL1 DUSP12 TRIO PCGF2 LDHB NCAPH FBXO24 FOXH1 INTS2 PDE4C TNK2 RBM6 SCYL3 ING1 ZNF428 STK11 FDX2 NFIX GPATCH1 DMWD SLC25A35 IL36R PM20D1 SLC52A3 ZNF287 KLK2 ZPBP2 TAF5L CLEC3A APC RLIM NODAL ZNF37A NUFIP1 ZNF93 ACTL8 ATAD2 ALCAM PDK3 DOK3 LAS1L FTCD CHRNA2 NOS1 MBL2 SNX15 KLK13 CDCA7L ZNF529 PHF6 ZNF573 UAP1 TBX10 SCAMP4 BOD1L1 CAV3 ECEL1 ATG10 SGF29 SERPINB8 DCBLD2 IQCK RBM22 TKTL2 CYP2C18 MLLT3 RPS19 TCL1A CCKAR CCL25 CRBN UBTF ATP2A2 COPS3 ZNF776 OR1A1 PRP4K AVPR1A INSR PROM1 NRXN2 ZPLD1 KBTBD7 POLD3 GP2 CTRL ZNF202 CDK19 MYOD1 KDELR3 LRIG1 CEP250 EP400 PRODH2 METAP2 PGBD2 FRZB PSTPIP2 TJP1 WAPL OR2H2 DIPK2B FOXP1 RHOG RPS2 CPLANE2 NFATC2IP TOPBP1 TTC21B WWTR1 DIRAS3 PIEZO1 MRPS30 MOGAT3 JAK3 TRAPPC2 GMEB2 TNPO2 MED16 ZBTB7C DET1 RCOR2 ZFPM1 TAF1A CDX1 APOBEC3C ZNF302 TCP11L1 BPTF LEAP2 LRRN1 ACTL7A PHF21B THBS1 RUFY2 TSGA13 FAM32A ADCY10 LSM5 ALOX5 TFR2 TFAP2C DEK JDP2 CNOT6 TBC1D2B ZNF345 SGSM2 DNAJC10 NONO FMNL1 NOVA2 PAX7 PSG11 RHEBL1 ZNF559 KAT7 FAM181B MAGI1 TXNDC16 SEC14L3 NOL11 HTR3A RABGEF1 AGO3 GHSR TMEM147 ACVR2A NFAT5 PTCD1 RAD54L2 LIN54 KMT2A GLMP EIF5B PKN2 AKT1 BAHCC1 RBBP5 GYPB PPP3CA RBM15 SCMH1 CYP2A7 FGA BCL10 THAP6 ZNF638 SMG6 U2AF2 SYNJ2BP CDH2 TSPAN32 VPS52 CFAP410 TRIM10 MYT1 PTPN6 RNF111 SCN11A SERBP1 POLR1G EPG5 E2F3 CEP170 ZNF20 EHF CDT1 XPA KLF3 RUNX2 RCAN2 DDX42 HSPBP1 YES1 CREBRF ZNF100 ZNF57 TUBB6 ODC1 TOMM40 RNF139 ZNF181 GPR25 TYROBP POLG2 HDAC10 RRS1 BAG5 PGD RELA ARID4B CFD FLACC1 RALGAPA2 SESN3 CABIN1 DNAAF19 ZNF585A COL5A1 C20orf144 IP6K3 PLAU ZNF606 MSI2 VRTN UBA5 ZNF430 TSPAN9 GZMM MYBL2 CASQ1 DUSP2 SERPINA12 MT1X HIVEP3 RNF157 KRT34 CYP24A1 SF3B3 GPR27 GPR52 GPX6 KCNK6 NR2F1 POU3F3 SF1 TUB CACNA1F TAT CDH18 EVPL AMPD1 PPCS NOSIP PDCD7 GARIN3 APBA2 STH RALGAPA1 TRIM73 PPP4R2 IL2 C4BPB HR MISP LHX6 CASKIN1 POLR3GL CAMTA2 ADAM7 RIPPLY2 NXF1 NOTCH1 SLC28A1 PTCRA ACP3 KRT83 CYP8B1 UBALD2 LSM7 HOXA7 P2RX7 OSBPL7 ARAP2 ST14 NEU2 PHF2 SSX7 LGR5 ERN2 ERBB2 PTH2R ARSL MTARC2 AURKA KDM5B ZNF548 CRY2 MOB4 HNRNPH3 FAM133A CTTNBP2NL DMBX1 PPP2R1A CSMD2 KRABD5 NPAP1 CLASP2 COL4A4 FEM1B BRAP SHBG HCFC1 CRHR2 CPZ KLK3 MUSK NOVA1 ATP6V0D1 CD40 PHOX2B CMTM7 TLK1 ZBTB33 MIER3 MSL3 ZNF581 SUN1 STATH CABP4 NR2C2 PALLD LRRC8C FABP1 CEP85 RPL36AL QRICH1 CELF1 ZNF594 YY1AP1 ARNT KLHL20 ABLIM1 ZNF35 TCEA2 RHPN2 C19orf44 CD93 CEP68 HTATSF1 CEL MLXIPL CSTF2T STRAP SNX4 NOD1 CEACAM3 NXNL1 MLC1 DHRS12 FLAD1 CHRNB2 CDK16 SAMD8 ZNF555 IRF1 ZIK1 ZNF568 EGFL7 CCNP CGA MLLT1 NPRL2 UBE2B MCC SS18 CPLX3 CDHR2 ETAA1 ZNF304 SS18L1 DPP4 ENAH ZNF599 DBR1 GNG13 ZNF384 CPD NEUROG1 ERI2 IL13RA1 BORCS6 TIMM44 MAGI3 P2RX6 NFX1 SSR2 ZNF85 C2orf72 RREB1 S100A6 MORF4L2 ZNF394 ZNF503 DOHH ZNF569 HELQ MYNN MPST HMGCL TMEM204 EPM2AIP1 SLC27A2 CYB5D1 TRA2A RFC2 PECAM1 APC2 ISYNA1 S100A14 CYP3A7 ESRRB IGFALS SLCO2B1 SYNGAP1 KANK3 CACNA1H HYDIN STAT3 FZR1 PHF20L1 STXBP2 NXN CENPE RFXANK APCS FAIM2 ATP6V1B1 FIBCD1 FOXRED2 HIP1R CHST11 CPNE7 BUB1 PSME4 APTX OGDH TGFB2 CETN1 SLC20A1 CCNL1 ZNF672 RASGRP2 DPY19L2 CSNK1E LMAN2 CIZ1 PITX1 TSKS ELSPBP1 SHB UPF2 KRR1 BARX1 ZNF43 SPAM1 KIF4A FUT6 ERBB4 LAMC1 ZNF45 ELMOD2 CRTC1 DLX4 TSEN15 ZNF502 APOA5 GCSH ZNF426 AK5 CERK ZNF136 NSUN7 ZNF575 TRUB1 CPSF1 ZFYVE9 CARD14 ELK4 IQGAP2 YAP1 RABGAP1 RAB2B E2F4 UNC45B NFATC4 CCR9 ILF2 MAP4 KIF12 SSX3 TMEM259 CCL11 TNS1 OR2B2 NUDT1 SFT2D2 NDE1 RC3H2 HES1 AASS ZPR1 OR10C1 S1PR4 SCAI CD79A PHKB GCH1 CUL4B SLC22A14 TSTD2 WIZ ZNF397 MYO6 RAB14 UCN2 DPF1 PAAF1 STS LYVE1 ZNF26 RAVER2 DAB2IP CDSN ACTR1B IL6ST MMP23B CCIN PABIR1 ABCB11 BRME1 CACNA1S SBK1 SLC47A2 CHRNA5 POLD2 C4BPA ZNF8 PJA2 TMX1 YTHDC1 DND1 TMED2 EPYC LONP1 SETD5 PHLDB2 DNAH9 RBM12B HDX TBL3 ZNF33B ANP32A CTDP1 SEPSECS INCENP RCOR1 G2E3 MIOX ELMO2 IGSF3 WDR89 ARID2 NUP54 FANCA GABPB2 MMP16 NAALADL2 TRIM33 NKTR NETO2 CBLC ZBTB14 SENP8 ZBTB6 COA5 SENP7 IL18R1 ARK2N STK40 HCST C1orf21 B3GNT6 ZNF782 ZNF649 COMP SPMAP2 TSEN2 ZNF627 GOLPH3L CD1E CYP4F2 HKDC1 ZNF75A POFUT1 PWWP2B AGFG2 RRM1 FNBP1L CDH11 DNASE1 TIAM2 ORC1 MOSPD1 SPATA16 PDS5B ZNF266 ADIRF SETD2 ALPP MARK1 ARHGAP17 ULK3 CD19 ZNF507 NPM2 DSE ZNF14 P3H4 SQOR HTR4 MEP1B RAD17 KLF4 EHMT1 S100A7 RPS6KA5 CRMP1 PTPRC ZNF711 TMEM260 FUT5 LILRA3 ZNF789 KDM2B ST13 PCOLCE2 ZNF177 LRFN3 PAX4 TRIT1 KRT7 ATP2A3 ZNF684 NF1 PSME2 CD7 FEV KREMEN2 OTUD1 RILP SLC7A6OS ADGRA3 GCNT2 DNAJB1 DEFB132 CRYBA4 PLEC MTERF2 RPL39 EXOC2 MAGEA10 TREM2 RPS6 RBM12 CDC40 CASP14 DOCK11 CDC5L ABI2 FRMPD1 HOXC8 HBD ADRB3 TTF1 MEDAG HIF1A CBARP CDC42EP2 GGCX ENTPD5 CXXC1 GOLM1 ZNF793

Column: 41419_2023_5788_MOESM3_ESM.txt--Unnamed_80
Caption: on five independent GBM expression datasets for all the human TFs [33] (Supplementary Table **S2**)  Supplementary Table S2
Genes (955): LGALS12 FOXB1 S100A3 ITCH SATB1 NAE1 SLC31A1 COQ6 HSD17B1 GJA1 DNASE2 ZNF483 TEAD2 EIF2AK1 LRFN1 MYOD1 ATP5F1A BROX KANK2 RANBP1 MAP7D1 RCCD1 CETN3 MYO6 IL17F PBX1 GLI2 MAPKAPK2 SH3GL3 BKGD GLIS3 EPHA1 KLHL17 ALX3 DNMT3B EEF1AKMT3 TCF3 UBE2Q2 LUC7L2 CZIB NLK ESRRB CASP8AP2 ATP2A1 RBPMS ZNF419 ZMIZ2 CAPRIN1 SPARCL1 NFAT5 FBLN1 CREB5 MMP16 TFB2M TAOK1 CTBP2 NLRC3 GPR137C INTS8 RABGAP1L MORC3 ZNF222 LTBP3 WDR20 SDK2 BCR RBM5 ZSWIM8 POGZ GPHA2 SFT2D2 ELFN2 MYCT1 PPP1R12C PLA1A EPB41L4A KLK4 F3 ARF5 KCTD5 ANGPT4 DNMT1 TRIP6 COL17A1 GNB1 ALMS1 PCBP2 CHRND MAST1 CIDEC CIB3 CPN2 FGFR2 XDH PTPN7 FASLG LAMTOR2 PIP4P1 MEIS2 SLC22A13 LRCH2 NFKB2 H2AX PLEKHA3 IFI44L NDOR1 ACACB ISG20 SIAH1 ATP5MG RCOR3 PLEKHO2 EPPIN C22orf15 GLCCI1 IMMP1L RBM33 ARHGAP33 ZNF558 CCNI CHRNB3 SPPL2B DBF4B HNRNPUL2 TAF1A SAC3D1 MTIF2 RAPGEF2 ICE1 PLEKHA4 E2F4 CDX4 PAF1 SLC25A32 NSD3 VAMP8 DKK4 SPEF1 ACLY NPC2 UCP1 SCP2 PLXDC1 PLEKHH3 KMT2E UBA3 EDIL3 CD6 CLNS1A ZNF347 RTKN2 ABHD17B ZFHX3 NME4 PDGFB ZKSCAN3 CDKN1B ZNF585A MISP KLC3 RBCK1 MAPKAPK5 ZNF155 CEP57L1 BUB1B CUL1 CYLC1 SF1 RHOJ TK1 SF3A3 ANKRD46 MRTFB LSM4 TPRG1L RAC3 CDSN DDX54 SVIL CPXM1 PPM1B KTN1 PDX1 DOCK7 RNF41 LRRC47 SPAST MTFR1 OR2H1 COL1A2 MTFMT PPP1R26 MRPS34 TRPV1 CDK7 RNF7 CTSV EPN3 DMD AFG3L2 N4BP2L2 CWF19L1 PMM2 CASKIN2 CSNK1G1 TOLLIP CUL4B TRDMT1 SIVA1 ZBTB45 CYB5A SLX4IP BRPF3 KIDINS220 CD34 PICALM TRMT44 RSF1 ZNF93 C2CD4B PIDD1 SLC35B4 FILIP1L EMC6 AVPR1B ADCYAP1 C22orf31 HDAC6 KRT6C COCH DRAM1 HCFC1 DOT1L KCTD4 REN FHL2 POLR2I SACS DSG3 HDAC10 HERC2 CXXC1 PREPL RMI1 THOC6 TPT1 PCIF1 CA5B YTHDC1 LHFPL6 TMCC1 PCDH17 DCUN1D4 CD28 SDCCAG8 SCAMP5 DAO HARS1 RNPS1 IFT81 DAGLA CACNA1B ESRP2 SPTAN1 ZNF266 ADNP CYP26B1 CEACAM5 CACNA1E ALX4 PIK3C2B SNAI2 YEATS4 CPA1 TSPO2 RIC8B SBF1 CCDC85B TCERG1 CYP11B2 CASP2 CRYL1 EYA4 TSHB RFX7 SYNPO HLA-A KIF1B GRIA2 FBXW2 COL13A1 LYPD5 MRS2 EMSY CHRM2 NR5A1 DUOXA1 ICOSLG RAD51AP1 CCKAR SLC25A24 ZNF621 CEACAM7 SP3 MRM3 RNF139 USP33 LINGO1 LRRC37B CDH4 RAB3B MXD1 S1PR2 IGF2BP3 ANXA2 AGO2 HOXA11 MTMR9 DNMT3A CPSF3 ZNF773 TENT4A PCDHB14 FMR1 TOR1AIP2 NASP MEF2D FFAR2 UNG CTCF CDH18 BRWD1 NFYC DPY19L1 MAP7 SALL1 PITX3 CD3G MRPL4 KSR1 PLTP MTF1 PATZ1 EML4 BBS1 PABPC3 FZD5 EXO5 USP31 TNKS ZNF552 CABP2 MVK MICAL1 DND1 ZNF540 MAPK3 SLC30A6 OPCML PRDM11 SHLD2 ZNF567 TSLIG3B ADAM19 MYO1C TM7SF2 CBLN3 SPTBN5 CCL27 ANP32A ZNF711 LZTS1 ZCCHC4 PIK3IP1 ZNF45 IL19 PYCARD HSF2 SLC12A3 RAD9A PPP1R3A EHMT1 MAPK8IP3 DHRS2 OAS3 PGC ZNRF1 NAA50 VDR POFUT1 DUOXA2 NOL3 MR1 MUC7 VPS35 JADE1 ZNF335 UVSSA MRPS27 STRN4 MNX1 ZNF443 APBB2 RLIM HGF IGDCC3 EZH2 FLNC CST9 MLST8 CCDC9 FUT7 GTF2A1 SNRPD1 RNF2 FLII TRIO SAT1 ANKRD12 VKORC1 KIF3A BCL2 NCR1 ZNF454 HERC1 PGS1 BRPF1 UTS2 ASCC3 CNTFR BBC3 GRHL2 H1-5 PYGO1 ZNF10 KLHL22 CDHR2 C2orf76 TOX3 ACTB MALT1 KRT32 SPTB CNN2 STAG2 ADIPOQ CEBPZ GRIN3B HSPE1 CD55 CELA3A ZNF486 ELF3 ACVR2A ZNF782 RBM7 FTCD ZNF653 FBXO33 MIB2 ERAP1 PAFAH1B2 RPS16 ADPRM DTNB ZNF257 SLC7A4 CHAC2 RBM22 ADGRA1 DHX38 MYCBP PTGR3 GIPC2 FCHO2 PANK4 HIP1 LAMA5 CDC42BPG PRRG2 ZNF124 BICRAL VEZT FABP1 REV1 SGF29 ZNF85 COL11A1 MANEAL VGLL4 GNRH2 HSD11B1 FLT3 BCL9L IER5L ACYP2 NMUR1 CPNE4 GTF2I MYOF RAD52 SOS2 SLA2 ZNF362 LIN9 ZNF112 PVALB ZNF286A LKAAEAR1 LRIG2 MID2 DLL3 POP5 PFN1 IL2RG SPG7 TEX12 TNFRSF1A LEMD2 CDC42 KCNH8 FRS2 ADRA1D TREX1 IQCC ZFP28 BPIFA1 DYNC1I1 STC2 AFG2B RSAD1 GGT1 LCAT NRAP PGPEP1 RNF138 FBXL20 B3GNT3 RFX4 SGSM2 ARID4B DLX4 RAVER1 RALGPS2 CRX CERS6 ANKRD11 KCNG2 ZNF624 KDM7A CXCR3 NUTM2D B3GNT2 ZNF354A VPS36 KRT83 OLFM3 KDM5B SLC19A2 CIITA CSNK1E HAUS3 SPATA31G1 PRSS21 ERCC5 SLC25A12 ATOH1 KRTAP4-1 ITIH5 ZC3H12A SYNJ1 TFPI2 DRD5 AXIN1 MED16 GPATCH8 ABCC2 DLAT LRCH4 VNN1 OR2F2 NUP160 DHX34 COL6A3 ZNF441 FGB MEST S100A11 APOL6 TAPBPL MYADM DLX5 PTK2B IL38 ASCL1 IGSF8 SPATA32 DCLK2 FXYD5 DDX52 TRIM9 PMVK SOX7 TP53I13 ZNF302 DNAJB9 TANC2 ID4 SMARCD2 SYT13 ADGRA3 LHX3 TGM1 KISS1R CCIN NUSAP1 SCGB1A1 HOXC11 SCRT1 DCSTAMP RNF168 GREB1 ERO1A PCMTD2 B3GALT1 AP3D1 OR10H3 PDCD5 TDO2 ZNF577 ANKRD17 ACTL8 CHRNA4 ZNF140 FZR1 PHTF1 GPR12 GLOD4 MYOM2 SIGLEC1 RUSF1 DLGAP3 SPDEF ZNF710 S100A16 CCAR1 REXO2 ATF6B TRIM44 ATXN3L PCNA IFNE FGF11 ZNF230 MEAK7 RBM10 ZNF471 INKA2 RASAL1 FIGN OTX1 ABT1 TRIM28 ARHGEF26 CAMK2A CRYAB KTI12 TTC17 ZSCAN26 CD7 ZNF107 ALG3 CABIN1 NPPC ANK3 TUBGCP5 RPS6KA5 KRT4 CD1A MFSD12 AR FOLR1 PLAGL2 ZBTB6 TCFL5 CEACAM4 GNS ZNF223 MAN2B2 PTCD3 SPANXD ATL3 VAX2 POLR1B SLC22A1 PRM2 IL18RAP CD48 LMAN1L ZBTB7B ZNF146 HNRNPA3 FBXL2 NBEA OLIG2 DIPK1C RGS6 PDSS2 CA9 ZDHHC18 SLAMF7 DCTN4 PLEKHO1 LYG1 BAZ2A ZNF559 RPE CFP MYC CRYGC DDX1 TSPAN5 ZKSCAN5 FGF20 RARG GLUD1 BRMS1 ZNF235 TNFAIP3 FAM110A ZC2HC1B RNF115 ITSN2 POLRMT COX15 SKIC3 CCL13 ZSCAN18 TPM2 UBXN4 YES1 INHBC CYP46A1 ATG9A CBL THAP12 AASS SACK1A ZSCAN2 RCOR1 SLC35G2 MUC5B OSTM1 ALDOB ASXL1 EPHA5 SBNO2 WDFY4 UTS2R CREG2 SIX5 TBL2 SCAF4 BIRC2 CTSE KLF15 ZNF491 P3H4 N4BP2 TTLL3 RAD23A BAAT TEC URI1 RPS5 CDCA7 ZNF614 FAM13C RHOA HDHD5 CTH TMED10 ZNF205 CARNS1 ACOX3 FADS1 ACTL7A ATP23 CLOCK MRPL46 GPLD1 PELI2 GPR52 METRN CDK16 CKM SMC4 ZNF260 ZNF430 TRIM15 HECTD4 SMNDC1 KRT3 NOA1 NSUN4 SEMA4C CFAP95 HNRNPUL1 ITGA3 TAF1 TOP2A ZNF84 RBPJL CCDC174 TOP2B ZC3H3 ARHGAP9 TCF21 THAP6 ANGPTL3 RC3H2 PPP1R12A GNG4 SLC6A5 ATAD2B RAI1 KATNIP STK10 SUGP1 NUTF2 KLF12 LMNTD1 SZT2 SYNM FSTL4 ATP13A1 ZNF181 STARD7 GPR87 ADAP1 PARP9 ZNF607 HRH2 SHCBP1 ZNF704 ESR1 LRTM1 SCG3 ADAM30 CDC45 APOC4 ADCY10 CHMP2A JAKMIP2 PHF3 PLEC KCNK9 MCM8 ARMCX4 CLPTM1 ZFAT ZNF639 ZNF358 PDSS1 PKNOX1 TNIK UCP2 ZFYVE16 PNPLA2 OTC ANKRD2 HRH1 C5AR2 ANO6 TBCE CTTNBP2 ZBED5 FASTKD2 CDH12 PTAFR HUWE1 PRRC2C GTF3C1 BEST4 CDX1 PNN SCAMP1 VWCE ILF3 RWDD2A CSPP1 DHX57 CRYBB3 LILRB2 IRAK1BP1 SLC47A2 GAS2L1 UCN2 UBTD2 ZNF99 APOBEC2 MGA ZNF232 CDK8 RABGEF1 CSGALNACT2 ELOVL2 CACNG8 TRANK1 ZNF786 MT2A MANEA NLGN4X TPD52 C1QTNF6 TOP1MT SCN9A MS4A1 RRAD SARM1 SPTY2D1 OBI1 CAMSAP3 RAB32 SLC52A3 EHBP1 PRKD2 KCTD7 ADHFE1 KDM3A NR4A1 PSG7 THUMPD3 PABIR3 LRRC45 NPR3 STK25 INO80D SFSWAP SLC17A2 HMG20A FGFBP3 HTR3A HTATSF1 SPIN1 LHFPL2 IL3 MCUB CDH3 MPZ ZNF135 LAD1 THOC2 ZNF573 TAF2
